Gene lists read by software from the paper's tables and supplementary files (Rummagene). Names were converted to human gene symbols, whatever the organism studied; row order is not kept.

Genes (26): CMPK2, DHRS3, HERC5, HERC6, IFI27, IFI44, IFI44L, IFI6, IFIH1, IFIT1, IFIT2, IFIT3, IFITM1, ISG15, MX2, OAS1, OAS2, OAS3, OASL, PARP9, RARRES1, RIGI, RTP4, STAT1, TNFSF10, USP18
Column: fmicb-04-00196.nxml--Gene_symbol
Caption: based on their known function, especially in regards to immunological relevance. These genes were: CCL**2**  Primer sequences used for qRT-PCR based validation of microarray resultsGAPDHCCL2CXCL1CXCL10CXCL11CXCL16IFI27IFI44IFI6Il32IL8MUC1MX1MyD88RARRES1STAT1STAT2TLR3TNFSF10IFNαIFNβIFNγ

Genes (17): CCL2, CXCL1, CXCL10, CXCL11, CXCL16, CXCL8, GAPDH, IFI27, IFI44, IFI6, MUC1, MX1, RARRES1, STAT1, STAT2, TLR3, TNFSF10
Column: fmicb-04-00196.nxml--Gene

Paper: PMC3715730
